Paper: PMC8871133
Gene lists read by software from the paper's tables and supplementary files (Rummagene). Names were converted to human gene symbols, whatever the organism studied; row order is not kept.

Column: diagnostics-12-00458.nxml--Biomarker
Caption: 10% of the tumor cells, while a higher index can also be seen [41,44]. **Table 3**  Typical IHC profile of LGSC compared to HGSCWT-1PAX-8ERPRMIB1E-cadherinPAX-2Her-2/neuP16P53Ki-67
Genes (6): CDKN2A, MIB1, PAX2, PAX8, TP53, WT1
